Source: Rummagene, which extracts columns of genes from supplementary tables. Genes are given as human symbols even where the study used another organism, and not in the table's order.

Genes (23): SLC25A31 VDAC2 ATP5MC2 CANX TUBA1B PSMD2 UAP1L1 PHB1 OLA1 TUBA1A GCN1 ATP5PD GFAP PLEC TMED10 VDAC3 SURF4 TUBA1C ATP5MC1 ANXA1 ATP5MC3 SLC25A3 VDAC1
Column: biomedicines-12-01934.nxml-Table_4-Gene_ID

Paper: PMC11428496
